Source: Rummagene, which extracts columns of genes from supplementary tables. Genes are given as human symbols even where the study used another organism, and not in the table's order.

Genes (232): ACKR1, ACKR3, ACP3, ACVR1, ADA2, ADAMTS2, ADAMTS3, ADM, AKR1C2, AMPH, ANKRD9, ANXA1, AOC1, ARHGEF6, ARSG, ARSL, ART3, BAG1, BCL6, BIRC3, BTK, CA1, CACNB2, CALU, CASP10, CASP4, CASP6, CCL24, CCR2, CCR7, CD177, CD247, CD27, CD274, CD300A, CD300C, CD3D, CD52, CERS6, CFI, CFP, CHST2, CHST5, CIB2, CLDN3, CLEC5A, CLIC2, COL15A1, COL1A2, COL3A1, COL4A1, COL4A2, COL5A2, COL7A1, COX6B2, CSF2RA, CSF2RB, CSF3R, CSGALNACT1, CSGALNACT2, CTLA4, CTSK, CTSL, CXCL1, CXCL10, CXCL13, CXCL5, CXCL8, CYBB, CYP7B1, DCSTAMP, DEFB4A, DEGS1, DENND1C, DERA, DMTN, DSEL, DSG2, DSP, DUOX2, EDNRA, EFNA4, ENTPD5, EPHX2, ESRP1, ESRP2, ETS1, EVI2B, FABP1, FAM20A, FBXW7, FERMT3, FFAR2, FLT3, FPR2, FUCA1, FYB1, GBP2, GBP4, GBP5, GLIPR1, GNB4, GPR176, GPR183, GPR65, GRAP, GUCA2A, HCAR2, HCK, HCLS1, HIF1A, HK3, HLA-DMB, HNF1B, HOOK2, HOXA7, HOXB5, HP, HPSE, HRH2, HSPA13, ICAM1, ICAM2, IDO1, IFI30, IL1B, IL24, IL33, IL6, IMPA1, INHBA, IRF9, ITGA2, ITK, JAK2, LAIR1, LAMC2, LAPTM5, LCP1, LDLR, LGALS1, LILRB2, LLGL2, LPXN, LRG1, LRP5, MAP3K1, MAP3K3, MAP4K4, MARVELD2, MECOM, MFAP2, MGAM, MME, MMP10, MMP12, MMP3, MMP8, MMP9, MNDA, MYLIP, MYO7B, MZB1, NCF2, NCF4, NDUFA1, NLRP1, NOD2, NPY4R, OLR1, P2RY13, P4HA3, PACRG, PCDH17, PCK1, PDK1, PDPN, PECAM1, PGAP3, PHF21A, PIK3AP1, PIK3R5, PLAU, PLEK, PNOC, PPP3CC, PROK2, PTAFR, PTGDR, PTGDS, PTGES, PTGFR, PTPRF, PTX3, RAB25, RAMP3, RASGRP2, RASSF5, RECK, REG1B, RNF5, SAMHD1, SELE, SERPINB4, SERPINH1, SGIP1, SH2D1A, SIRPA, SLC2A14, SPCS3, SPN, SPP1, STAT1, STAT4, STAT5A, STX11, TCN1, TFF1, THSD7A, TLR1, TLR6, TNFAIP6, TNFRSF9, TNFSF13B, TSHZ1, TST, TYROBP, UBE2L6, VAV1, VCAN, VNN2, WNT5A
Column: 12876_2021_1940_MOESM5_ESM.xlsx-string_interactions-net-Gene1
Caption: total of 809 paired PPI interactions were obtained in this PPI network (Additional file **5**)  Additional file 5. A total of 809 pairs of interacting connected pairs in PPI network

Genes (225): ACKR3, ACSS2, ADA, ADAMTS2, ADAMTS3, ADD3, ADM, AIM2, AMPH, ANXA1, APBB1IP, ARHGEF6, ARSG, ART3, BCL6, BIRC3, BST2, C4BPA, CALU, CASP10, CASP6, CCL22, CCR2, CCR7, CD247, CD27, CD274, CD300A, CD38, CD3D, CD52, CD53, CD79A, CDHR5, CFP, CLDN7, CLEC5A, CLIC5, COL15A1, COL1A2, COL3A1, COL4A1, COL4A2, COL5A2, COL6A3, COL7A1, CSF2RB, CSF3R, CSGALNACT2, CTLA4, CTSH, CTSK, CTSL, CXCL1, CXCL10, CXCL13, CXCL5, CXCL8, CYBB, DEGS1, DSG2, DSG3, DUOXA2, EDNRA, EFEMP2, ELMO1, EPHA2, ESRP1, ETHE1, FABP2, FBXW7, FERMT3, FLT3, FPR2, FSCN1, FSTL3, FUCA1, GBP2, GBP4, GBP5, GFPT2, GLIPR1, GMPR, GNB4, GPR183, GPR65, GRHL2, GUCY2C, GZMB, HCAR2, HCK, HCST, HK3, HLA-DOA, HMGCL, HNF4A, HOOK1, HOXA5, HOXA7, HOXB5, HP, HPSE, HRH2, HSPA13, ICAM1, IL1A, IL1B, IL20RA, IL27RA, IL33, IL6, IMPA2, INHBA, IRF9, ISLR, ITGA2, ITK, JAK2, KMO, LAIR1, LAMA4, LAMC2, LAPTM5, LCP1, LCP2, LGALS1, LILRB1, LILRB2, LNX1, LRG1, LRRK2, LUM, MAOA, MAP3K1, MAP3K8, MAP4K4, MARVELD3, MEF2C, MEP1A, MGAM, MMP10, MMP3, MMP7, MMP8, MMP9, MNDA, MYLIP, MYO5B, NCF2, NCF4, NHEJ1, NOD2, NOX4, NPY4R, NUP210, OLR1, OSM, P2RY10, P2RY13, PANK1, PARD6B, PCDH12, PCOLCE, PDCD4, PECAM1, PGAP2, PIK3AP1, PIK3R5, PIP5K1B, PKD2, PLAU, PLEK, PNOC, PPFIBP2, PROCR, PROK2, PTAFR, PTGDR, PTGES, PTGFR, PTX3, RAB11FIP1, RAB8B, RAMP3, RAPGEF4, RASGRP1, REG1A, RNF185, RPL10L, SAMHD1, SELE, SELL, SELP, SERPINB3, SGIP1, SIRPA, SLAMF6, SLAMF7, SMAD7, SMPD3, SNAI1, SOD1, SPHK1, SPI1, SPP1, SRD5A3, STAT1, STAT4, STAT5A, STS, STX19, TCN1, TFF2, TLR1, TNFAIP6, TNFRSF17, TYMP, TYROBP, UBE2L6, UQCRFS1, USH1C, VAV1, VCAN, VNN2, WNT5A
Column: 12876_2021_1940_MOESM5_ESM.xlsx-string_interactions-net-Gene2
Caption: total of 809 paired PPI interactions were obtained in this PPI network (Additional file **5**)  Additional file 5. A total of 809 pairs of interacting connected pairs in PPI network

Genes (41): ACVR1, BIRC3, CCL22, CCL24, CCR2, CCR7, CLDN7, COL1A2, COL3A1, COL4A1, COL4A2, COL6A3, CSF2RB, CSF3R, CTLA4, CXCL1, ETS1, GZMB, HCST, HIF1A, HLA-DMB, ICAM1, ICAM2, IL1A, IL1B, INHBA, IRF9, ITGA2, ITK, JAK2, LAMA4, MAP3K8, PECAM1, RAPGEF4, RASSF5, SELE, SELL, SELP, SPI1, STAT1, STAT5A
Column: 12876_2021_1940_MOESM7_ESM.xlsx-2-ID
Caption: constructed based on 84 gene expression levels in the pathway network constructed in the GSE590**7**  Additional file 7. Screening of optimized gene combinations using recursive feature elimination method

Genes (710): A1CF, ABHD11, ABI3, ACKR1, ACKR3, ACOT11, ACP3, ACSS2, ACVR1, ADA, ADA2, ADAMTS2, ADAMTS3, ADAP1, ADD3, ADGRE3, ADGRF1, ADH1C, ADM, AGPAT4, AIF1, AIFM3, AIM2, AKR1C2, ALPK2, AMPH, AMT, ANGPTL4, ANKRD44, ANKRD9, ANO7, ANXA1, ANXA2R, AOC1, AP1S3, APBA2, APBB1IP, ARHGAP15, ARHGAP28, ARHGAP44, ARHGAP9, ARHGDIB, ARHGEF6, ARRDC4, ARSG, ARSL, ART3, ASTE1, ATOSB, ATP10D, ATP9A, ATPAF1, AZGP1, BACE2, BAG1, BAIAP2L2, BASP1, BATF, BCAS1, BCAT2, BCL2A1, BCL6, BEST2, BICC1, BICD1, BICDL2, BIRC3, BLVRA, BMAL2, BST2, BTK, BTN3A3, C16orf54, C1GALT1, C3orf80, C4BPA, C6orf136, C9orf152, CA1, CA2, CA4, CA7, CACFD1, CACNB2, CALHM5, CALU, CAMK2N1, CAPN9, CASP10, CASP4, CASP6, CBLC, CCDC102B, CCDC3, CCDC69, CCDC88A, CCL22, CCL24, CCR2, CCR6, CCR7, CD177, CD180, CD247, CD27, CD274, CD300A, CD300C, CD38, CD3D, CD52, CD53, CD79A, CDH17, CDHR5, CDX1, CDX2, CENPV, CEP19, CEP85L, CERCAM, CERS6, CES2, CES3, CFI, CFP, CGN, CHI3L2, CHMP2B, CHP2, CHST2, CHST5, CIB2, CKB, CLDN3, CLDN7, CLEC2B, CLEC2D, CLEC5A, CLIC2, CLIC5, CLRN3, CMAS, CMBL, CMTM3, CMTM7, CNNM4, CNTNAP1, CNTRL, COL15A1, COL1A2, COL3A1, COL4A1, COL4A2, COL5A2, COL6A3, COL7A1, COQ8A, COX6B2, CPNE2, CPNE5, CPXM1, CSF2RA, CSF2RB, CSF3R, CSGALNACT1, CSGALNACT2, CST7, CTHRC1, CTLA4, CTSH, CTSK, CTSL, CWH43, CXCL1, CXCL10, CXCL13, CXCL5, CXCL8, CYB5R2, CYBB, CYP7B1, CYTH4, CYYR1, DAGLA, DCHS1, DCSTAMP, DEFB4A, DEGS1, DENND1C, DENND3, DEPTOR, DERA, DHX32, DKK3, DMBT1, DMTN, DNAJB11, DOC2B, DOCK10, DOCK8, DRAM1, DSEL, DSG2, DSG3, DSP, DTX4, DUOX2, DUOXA2, EDEM1, EDNRA, EFEMP2, EFNA4, EGFL6, EGFLAM, EHD3, ELMO1, EMCN, ENTPD5, EPHA2, EPHX2, EPS8L3, ERMP1, ERN2, ERO1B, ESAM, ESRP1, ESRP2, ETHE1, ETS1, ETV7, EVI2B, FAAH, FABP1, FABP2, FAM20A, FAM78A, FAP, FBXO34, FBXW7, FCGBP, FCGRT, FCHSD2, FCN3, FCRL2, FCRL5, FERMT3, FFAR2, FGD2, FGD3, FGF9, FHDC1, FHIT, FLT3, FNDC1, FOXQ1, FPR2, FSCN1, FSTL3, FUCA1, FUT6, FUT8, FXYD3, FYB1, GAB3, GABRP, GAL3ST1, GAS7, GBP2, GBP4, GBP5, GFPT2, GGT6, GIMAP6, GIMAP7, GIPC1, GJA4, GJB1, GLIPR1, GLRA2, GLT1D1, GLT8D2, GMFG, GMPR, GNB4, GPA33, GPD1L, GPR141, GPR155, GPR15LG, GPR176, GPR183, GPR65, GPRC5C, GRAMD2A, GRAP, GRB7, GRHL2, GUCA2A, GUCY2C, GZMB, HAL, HCAR2, HCK, HCLS1, HCST, HDHD3, HEG1, HEPACAM2, HIF1A, HIVEP2, HK3, HLA-DMB, HLA-DOA, HMGCL, HNF1B, HNF4A, HOOK1, HOOK2, HOXA5, HOXA7, HOXB2, HOXB5, HOXB9, HP, HPSE, HRCT1, HRH2, HSD17B11, HSPA13, HUNK, HYCC1, ICAM1, ICAM2, ICOS, IDO1, IFI30, IGFLR1, IHH, IL16, IL1A, IL1B, IL20RA, IL24, IL27RA, IL33, IL6, IMPA1, IMPA2, INHBA, INSC, IPCEF1, IRF9, ISLR, ISX, ITGA2, ITK, ITPKA, ITPRIP, IYD, JAK2, JAML, KATNAL1, KCNE4, KCNJ15, KCNK5, KLK1, KLRG1, KMO, LAD1, LAIR1, LAMA4, LAMC2, LAMP3, LAMTOR4, LAPTM5, LAX1, LAYN, LCP1, LCP2, LDHD, LDLR, LDLRAD3, LFNG, LGALS1, LGALS2, LGALS4, LILRA6, LILRB1, LILRB2, LILRB4, LIPG, LIPH, LLGL2, LNX1, LPGAT1, LPXN, LRG1, LRP4, LRP5, LRRC19, LRRC32, LRRC75A, LRRK2, LRRN2, LST1, LTBP2, LUM, LYST, MAB21L3, MACIR, MAGED4B, MAOA, MAP3K1, MAP3K12, MAP3K21, MAP3K3, MAP3K8, MAP4K4, MARVELD2, MARVELD3, MATCAP2, MB, MCUB, MECOM, MEF2C, MEOX2, MEP1A, MFAP2, MGAM, MLKL, MLLT3, MME, MMP10, MMP12, MMP3, MMP7, MMP8, MMP9, MNDA, MPND, MRGPRF, MS4A12, MTMR11, MXI1, MYEOV, MYLIP, MYO1A, MYO1G, MYO5B, MYO7B, MZB1, NABP1, NCF2, NCF4, NDUFA1, NET1, NHEJ1, NIPAL1, NLRP1, NME8, NOD2, NOX4, NPY4R, NR3C2, NRROS, NUAK1, NUAK2, NUP210, NXPE3, OLFML2B, OLR1, OSBPL3, OSM, OVOL2, P2RY10, P2RY13, P4HA3, PACRG, PANK1, PANX1, PAQR8, PARD6B, PCDH12, PCDH17, PCED1B, PCK1, PCOLCE, PDCD4, PDK1, PDPN, PEA15, PEAR1, PECAM1, PFKFB3, PGAP2, PGAP3, PGM3, PHACTR1, PHF21A, PIGZ, PIK3AP1, PIK3R5, PIM2, PIP5K1B, PKD2, PLA2G7, PLAU, PLEK, PLEKHA7, PLEKHG3, PLEKHG6, PLEKHO2, PLXDC1, PNOC, POPDC1, PPFIBP2, PPM1L, PPP1R14D, PPP1R16B, PPP1R18, PPP3CC, PRAF2, PRAG1, PRDM1, PREX2, PROCR, PROK2, PROM1, PROM2, PRR15, PRR16, PRSS8, PTAFR, PTGDR, PTGDS, PTGES, PTGFR, PTPN7, PTPRF, PTPRH, PTX3, PXDN, PXMP2, PYHIN1, RAB11FIP1, RAB25, RAB8B, RAMP3, RAPGEF4, RAPGEFL1, RASEF, RASGRP1, RASGRP2, RASGRP4, RASSF5, RASSF6, RECK, REG1A, REG1B, RESF1, RETNLB, RFTN1, RGS16, RGS5, RHBDF2, RILPL2, RIMKLA, RIPOR2, RNF128, RNF185, RNF24, RNF5, ROBO1, RPL10L, RTP4, S100A4, SACK1G, SACS, SAMHD1, SASH3, SCGB2A1, SELE, SELENBP1, SELL, SELP, SEMA3B, SERPINB3, SERPINB4, SERPINB7, SERPINH1, SGIP1, SGK2, SH2D1A, SH2D4A, SH3BGRL2, SIAE, SIGLEC9, SIRPA, SIRPB2, SIRPD, SLAMF6, SLAMF7, SLC13A2, SLC25A23, SLC26A2, SLC26A3, SLC2A13, SLC2A14, SLC35D1, SLC38A5, SLC39A6, SLC41A1, SLC44A1, SLC44A3, SLC9A2, SLCO3A1, SLFN11, SMAD7, SMARCA1, SMPD3, SNAI1, SNX10, SOD1, SPATA2, SPATA20, SPCS3, SPHK1, SPI1, SPN, SPNS2, SPP1, SPR, SRD5A3, SRI, ST14, STAP2, STAT1, STAT4, STAT5A, STS, STX11, STX19, STYK1, SULF1, SYTL3, TCN1, TFEC, TFF1, TFF2, TGFBI, THSD7A, TIFA, TIGIT, TLR1, TLR6, TM4SF18, TMEM125, TMEM154, TMEM156, TMEM163, TMEM184A, TMEM38A, TMEM54, TMEM63B, TMEM71, TMEM98, TMPRSS4, TNFAIP6, TNFRSF11B, TNFRSF17, TNFRSF9, TNFSF13B, TOM1L1, TOX3, TPK1, TRAF3IP3, TRAM2, TRPC4, TRPM4, TSHZ1, TST, TTLL6, TTPA, TUFT1, TYMP, TYROBP, UBE2L6, UCP2, UNC5B, UQCRFS1, USH1C, VASN, VAV1, VCAN, VILL, VNN2, WARS1, WNK2, WNT5A, WWC2, XK, XYLB, ZFP3, ZG16, ZNF267, ZNF440, ZNF521, ZNF823, ZSWIM5
Column: 12876_2021_1940_MOESM4_ESM.xlsx-common-enriched-infor-ID
Caption: analysis of MetaDE and WGCNA (Fig. 5A; Table 2). Moreover, 78, 116, 115, 100, 1**4**  Additional file 4. Significantly enriched genetic information in stable modules

Genes (1973): A1CF, AAAS, AADAC, AASDH, ABCA4, ABCA8, ABCB7, ABCD4, ABCF2, ABCG5, ABHD11, ABHD17C, ABI3, ABL1, ACKR1, ACKR3, ACOT11, ACOT13, ACP2, ACP3, ACP5, ACSL3, ACSS2, ACSS3, ACTB, ACTC1, ACTN2, ACVR1, ACY3, ACYP2, ADA, ADA2, ADAM32, ADAMTS2, ADAMTS3, ADAP1, ADCY4, ADCYAP1, ADD3, ADGRA1, ADGRE3, ADGRF1, ADGRG2, ADH1C, ADHFE1, ADIPOR2, ADM, ADO, ADPGK, AEN, AGO1, AGPAT4, AGPAT5, AGR2, AGXT, AICDA, AIF1, AIFM3, AIM2, AIRE, AK7, AK9, AKNA, AKR1C2, AKR7A3, ALAS2, ALDH2, ALDH3B1, ALDH9A1, ALK, ALKAL2, ALOX12B, ALPK2, ALPK3, AMBP, AMIGO2, AMPH, AMT, ANAPC5, ANGPTL4, ANKRD29, ANKRD44, ANKRD55, ANKRD9, ANO7, ANP32E, ANXA1, ANXA10, ANXA2R, AOC1, AP1S3, APBA2, APBB1IP, APH1B, APIP, ARCN1, AREG, ARHGAP11A, ARHGAP15, ARHGAP26, ARHGAP28, ARHGAP36, ARHGAP4, ARHGAP44, ARHGAP9, ARHGDIA, ARHGDIB, ARHGDIG, ARHGEF6, ARL13B, ARMC10, ARMCX1, ARNT, ARRB1, ARRDC2, ARRDC4, ARSG, ARSL, ART3, ASAP2, ASIC3, ASPDH, ASTE1, ASXL3, ATE1, ATF3, ATG101, ATOSB, ATP10D, ATP11C, ATP2C1, ATP9A, ATPAF1, AZGP1, B2M, B4GAT1, BACE2, BAG1, BAIAP2L1, BAIAP2L2, BANK1, BASP1, BATF, BATF3, BCAS1, BCAT2, BCDIN3D, BCL2A1, BCL2L1, BCL6, BCS1L, BEND3, BEST2, BICC1, BICD1, BICDL2, BIRC3, BLVRA, BMAL2, BMP1, BMP2K, BMP7, BNIP3L, BOK, BPI, BRMS1L, BSDC1, BST2, BTAF1, BTC, BTK, BTLA, BTN3A3, BTRC, BUD31, BYSL, C11orf21, C11orf87, C11orf96, C12orf56, C15orf61, C16orf54, C16orf78, C19orf33, C1GALT1, C1QB, C1orf50, C1orf52, C1orf54, C3orf22, C3orf80, C4BPA, C4orf46, C6, C6orf136, C9orf152, CA1, CA2, CA4, CA7, CAAP1, CABYR, CACFD1, CACNA2D3, CACNB2, CACUL1, CALHM2, CALHM5, CALHM6, CALML3, CALU, CAMK2N1, CAPN9, CARD6, CASKIN1, CASP10, CASP4, CASP6, CBARP, CBL, CBLC, CBX7, CCDC102A, CCDC102B, CCDC150, CCDC191, CCDC27, CCDC3, CCDC69, CCDC78, CCDC86, CCDC88A, CCDC88B, CCDC90B, CCDC93, CCL19, CCL22, CCL24, CCR2, CCR6, CCR7, CCR8, CCT3, CCT7, CD177, CD180, CD19, CD1B, CD1C, CD247, CD27, CD274, CD300A, CD300C, CD37, CD38, CD3D, CD3E, CD3G, CD52, CD53, CD7, CD70, CD72, CD79A, CD8A, CD99L2, CDADC1, CDC123, CDH17, CDHR5, CDK10, CDK17, CDK5R1, CDKL3, CDR2L, CDS2, CDX1, CDX2, CEBPA, CELA2A, CENATAC, CENPA, CENPL, CENPP, CENPV, CEP120, CEP170B, CEP19, CEP85L, CEP97, CEPT1, CERCAM, CERS6, CES2, CES3, CFAP100, CFAP119, CFAP36, CFAP69, CFI, CFP, CGN, CHCHD10, CHCHD7, CHI3L2, CHID1, CHL1, CHMP2B, CHP2, CHPT1, CHRDL2, CHRM5, CHRNA4, CHST13, CHST2, CHST5, CIB2, CIMAP1D, CIMAP3, CIMIP2C, CKAP2, CKB, CKM, CLASP1, CLCC1, CLDN18, CLDN19, CLDN3, CLDN5, CLDN7, CLDND2, CLEC16A, CLEC2B, CLEC2D, CLEC5A, CLIC2, CLIC5, CLN3, CLOCK, CLRN1, CLRN3, CLTCL1, CMAS, CMBL, CMKLR1, CMTM2, CMTM3, CMTM7, CNNM4, CNOT3, CNPY3, CNR2, CNTNAP1, CNTRL, COA1, COA5, COG7, COL15A1, COL1A2, COL26A1, COL3A1, COL4A1, COL4A2, COL5A2, COL6A3, COL7A1, COMMD6, COPA, COPE, COPS7A, COQ10A, COQ8A, COX4I1, COX4I2, COX5A, COX5B, COX6A1, COX6B2, CP, CPA1, CPNE2, CPNE3, CPNE5, CPNE6, CPS1, CPSF2, CPXM1, CPXM2, CRACDL, CRB3, CREB3L2, CRLF3, CRMP1, CROCC, CRTAM, CRY2, CRYBG1, CS, CSDE1, CSF1R, CSF2RA, CSF2RB, CSF3R, CSGALNACT1, CSGALNACT2, CSNK1G3, CSPG4, CSRNP1, CSRP2, CST7, CTAG2, CTDP1, CTHRC1, CTLA4, CTSA, CTSD, CTSH, CTSK, CTSL, CWF19L1, CWH43, CX3CL1, CXCL1, CXCL10, CXCL12, CXCL13, CXCL16, CXCL5, CXCL8, CXCL9, CXCR6, CYB561D1, CYB5R1, CYB5R2, CYB5R3, CYBB, CYFIP2, CYP4V2, CYP7B1, CYSRT1, CYTH4, CYTL1, CYYR1, DACT2, DAGLA, DARS1, DBNDD1, DCHS1, DCHS2, DCLK2, DCPS, DCSTAMP, DCTN5, DCTPP1, DDRGK1, DDX10, DDX55, DECR1, DEFB4A, DEGS1, DEK, DENND11, DENND1C, DENND3, DEPTOR, DERA, DESI1, DGAT1, DGCR8, DGKI, DHRS11, DHRS12, DHX16, DHX32, DIO2, DIPK1A, DKK3, DLEC1, DMAP1, DMBT1, DMRT2, DMTN, DMWD, DNAAF5, DNAH5, DNAH6, DNAJB11, DNAJC3, DNAJC4, DNAJC5B, DNM3, DNMT1, DOC2B, DOCK10, DOCK8, DOK1, DOK2, DOLK, DPEP2, DPP9, DRAM1, DRC12, DSEL, DSG2, DSG3, DSP, DTWD2, DTX4, DUOX2, DUOXA2, DUSP2, DUSP22, DUSP23, DYNLT5, E2F5, EAF1, ECD, EDEM1, EDN1, EDNRA, EFEMP2, EFNA4, EGFL6, EGFLAM, EGR3, EHD3, EID2B, EIF1, EIF2AK4, EIF2S1, EIF3H, ELAPOR2, ELL, ELMO1, ELOVL3, ELP3, EMC7, EMCN, EMILIN1, ENDOG, ENDOU, ENOX1, ENPP6, ENTPD5, EOMES, EPC2, EPHA2, EPHX2, EPHX3, EPN1, EPS8L3, EQTN, ERCC2, ERCC4, ERMP1, ERN2, ERO1B, ESAM, ESPL1, ESPN, ESRP1, ESRP2, ESYT1, ETHE1, ETNK2, ETS1, ETV2, ETV7, EVI2B, EVPL, EXD2, EXOC3, EXOSC4, EXTL1, EYS, EZH1, FAAH, FABP1, FABP2, FABP6, FAIM2, FAM110C, FAM111B, FAM149A, FAM161B, FAM163A, FAM167B, FAM169A, FAM20A, FAM219B, FAM234A, FAM78A, FAP, FBXL14, FBXL16, FBXL17, FBXL19, FBXO34, FBXO9, FBXW7, FCER2, FCGBP, FCGRT, FCHSD2, FCMR, FCN3, FCRL1, FCRL2, FCRL3, FCRL4, FCRL5, FCRLA, FCRLB, FDCSP, FERMT3, FES, FFAR2, FGD2, FGD3, FGF17, FGF9, FHDC1, FHIT, FHL3, FIBCD1, FKBP14, FKBP15, FKBP6, FKTN, FLT3, FLT3LG, FNDC1, FOLH1, FOXD2, FOXN2, FOXQ1, FPR2, FPR3, FRAT2, FRMD8, FRS3, FSCN1, FSIP1, FSTL3, FTCD, FTHL17, FUCA1, FUT6, FUT8, FXYD3, FYB1, FYB2, FZD10, FZR1, GAB2, GAB3, GABRA4, GABRP, GAL3ST1, GALNT17, GALNT9, GALNTL5, GAP43, GAPT, GAS7, GATD1, GATM, GBGT1, GBP2, GBP4, GBP5, GCNA, GCSAM, GDPD5, GFPT2, GGA2, GGH, GGT6, GHRH, GIGYF1, GIMAP2, GIMAP6, GIMAP7, GINS3, GIPC1, GJA1, GJA4, GJB1, GJB2, GLCE, GLIPR1, GLIS2, GLMN, GLRA2, GLT1D1, GLT8D1, GLT8D2, GMDS, GMFG, GMIP, GMPR, GMPS, GNB4, GNL2, GNLY, GNPAT, GNPNAT1, GOLM1, GORASP1, GORASP2, GPA33, GPD1L, GPER1, GPLD1, GPR141, GPR155, GPR15LG, GPR176, GPR183, GPR65, GPR82, GPRC5C, GPX5, GRAMD2A, GRAP, GRB7, GRHL2, GRIA3, GRIN3B, GRK2, GRK6, GSR, GSTM4, GSTO2, GTF2A2, GTF2IRD1, GTF3C2, GTSE1, GUCA2A, GUCD1, GUCY2C, GUSB, GXYLT2, GZF1, GZMB, H1-0, HACL2, HAL, HARS2, HBD, HBEGF, HBQ1, HCAR2, HCK, HCLS1, HCN3, HCST, HDAC7, HDGFL3, HDHD3, HDX, HEG1, HELLS, HENMT1, HEPACAM2, HES2, HHAT, HHIP, HIF1A, HIF1AN, HIKESHI, HILPDA, HINT1, HIVEP2, HJURP, HK3, HLA-B, HLA-DMB, HLA-DOA, HLA-DQA1, HLX, HMGB4, HMGCL, HMGN3, HMMR, HMX1, HNF1B, HNF4A, HNRNPCL1, HOGA1, HOMER1, HOOK1, HOOK2, HOXA11, HOXA5, HOXA7, HOXB2, HOXB5, HOXB9, HP, HPSE, HRCT1, HRH2, HRK, HS3ST3A1, HSCB, HSD17B1, HSD17B11, HSD17B8, HSH2D, HSPA12A, HSPA13, HTD2, HTR1D, HTT, HUNK, HYAL1, HYCC1, IBSP, IBTK, ICA1L, ICAM1, ICAM2, ICAM5, ICOS, IDO1, IDO2, IFFO1, IFI27, IFI30, IFI44, IFI44L, IFIT2, IFITM10, IFNE, IFNG, IFNL2, IFNW1, IFT20, IGDCC4, IGFLR1, IGFN1, IGSF8, IHH, IHO1, IL12RB2, IL15RA, IL16, IL1A, IL1B, IL20RA, IL21, IL22, IL24, IL26, IL27RA, IL33, IL6, IMMT, IMP4, IMPA1, IMPA2, IMPACT, INHBA, INHBB, INPP4B, INSC, INTS15, IPCEF1, IRAK1, IRF8, IRF9, IRX1, ISG20L2, ISLR, ISM2, ISX, ITGA2, ITGA8, ITGAV, ITIH5, ITK, ITPKA, ITPRIP, IVL, IYD, JAK2, JAML, JDP2, JUP, KANK4, KATNAL1, KATNIP, KBTBD11, KBTBD3, KCNE4, KCNJ15, KCNJ2, KCNK5, KCNK6, KCNK7, KCNMB4, KCNT2, KCTD11, KCTD14, KCTD18, KDM1B, KDSR, KHDRBS2, KIAA0930, KIAA1586, KIAA1614, KIAA2012, KIF12, KIF14, KIF21B, KIF22, KIF3A, KLHDC3, KLHL8, KLK1, KLK10, KLK12, KLK6, KLK7, KLRG1, KMO, KRABD2, KRT40, KRTAP3-2, KRTAP5-9, KTN1, L3MBTL3, L3MBTL4, LAD1, LAG3, LAIR1, LAMA4, LAMC2, LAMP3, LAMP5, LAMTOR4, LAPTM5, LARP7, LARS2, LAX1, LAYN, LBP, LCA5, LCAT, LCE1B, LCK, LCMT1, LCN12, LCN15, LCP1, LCP2, LDHD, LDLR, LDLRAD3, LEKR1, LEMD2, LFNG, LGALS1, LGALS2, LGALS3, LGALS4, LGALS8, LGALS9, LILRA6, LILRB1, LILRB2, LILRB4, LIMD2, LIN52, LIN7B, LIPF, LIPG, LIPH, LLGL2, LMAN2L, LNX1, LOXL1, LPAR3, LPGAT1, LPXN, LRFN2, LRG1, LRP12, LRP2BP, LRP4, LRP5, LRRC19, LRRC32, LRRC34, LRRC37B, LRRC3B, LRRC70, LRRC75A, LRRC75B, LRRK2, LRRN2, LRRN3, LSM10, LSR, LSS, LST1, LTBP2, LTF, LTN1, LUM, LUZP1, LUZP2, LVRN, LY86, LYPLAL1, LYSMD2, LYST, MAB21L3, MACIR, MAD2L2, MADCAM1, MAGEA2B, MAGED4B, MAGT1, MAL, MALL, MAMDC4, MAN1C1, MAOA, MAP1LC3A, MAP2K3, MAP3K1, MAP3K12, MAP3K14, MAP3K21, MAP3K3, MAP3K8, MAP4K4, MAPK9, MAPKAPK2, MARK2, MARVELD2, MARVELD3, MAST4, MATCAP2, MATK, MAVS, MB, MBD4, MBLAC1, MBNL3, MCCC1, MCCC2, MCL1, MCM5, MCUB, MCUR1, MDFIC, MDH1, MECOM, MED9, MEF2C, MEF2D, MEOX2, MEP1A, MESP2, MET, METAP1D, METTL27, MFAP2, MFAP4, MFF, MFRP, MFSD12, MGAM, MGLL, MICU3, MID2, MIEF2, MIIP, MIMS1, MINAR1, MIP, MIS12, MIX23, MKNK2, MLANA, MLKL, MLLT10, MLLT3, MME, MMEL1, MMP10, MMP12, MMP21, MMP3, MMP7, MMP8, MMP9, MNDA, MOBP, MPHOSPH10, MPHOSPH9, MPND, MPST, MRFAP1, MRGPRF, MROH1, MRPL41, MRPL55, MRPS16, MRPS22, MRPS9, MS4A1, MS4A12, MT-ATP6, MT1F, MT1G, MTCL2, MTF1, MTHFD1L, MTMR11, MTOR, MUL1, MUTYH, MXI1, MYBPH, MYEF2, MYEOV, MYH7B, MYL10, MYL5, MYL7, MYLIP, MYO1A, MYO1G, MYO5B, MYO7B, MYRFL, MZB1, NAA15, NAB1, NABP1, NACC2, NAGLU, NAP1L5, NBN, NCF2, NCF4, NCOA2, NCOA3, NCOA6, NDEL1, NDUFA1, NDUFB9, NDUFS2, NDUFV1, NEDD4, NEK8, NET1, NEXMIF, NFE2L1, NHEJ1, NIPAL1, NIPBL, NIPSNAP2, NIPSNAP3B, NIT1, NKG7, NKX1-2, NLRC3, NLRC5, NLRP1, NME5, NME8, NMU, NMUR1, NMUR2, NOD2, NOP10, NOS1AP, NOVA2, NOX4, NOXRED1, NPM2, NPTX2, NPY4R, NR1D2, NR2E1, NR2E3, NR3C2, NRAP, NRBP2, NRIP1, NRIP3, NRROS, NRSN2, NRXN3, NSD1, NTMT1, NTRK2, NUAK1, NUAK2, NUDT11, NUDT16L1, NUF2, NUP210, NUP42, NUP62CL, NUP98, NUS1, NUTM2F, NVL, NXF3, NXPE3, NXT1, ODAD1, ODAM, ODC1, OLFML1, OLFML2A, OLFML2B, OLR1, OPLAH, OPN3, OPTN, OR2H1, OSBPL3, OSM, OSTF1, OVOL2, P2RY10, P2RY13, P4HA3, PABPC1L2B, PACC1, PACRG, PAK2, PAMR1, PANK1, PANX1, PAPSS2, PAQR8, PARD6B, PARP10, PATL2, PCBP1, PCDH1, PCDH12, PCDH17, PCDH20, PCED1B, PCK1, PCOLCE, PCSK1, PCSK9, PDCD11, PDCD2L, PDCD4, PDCD5, PDE4C, PDE7A, PDGFRL, PDHA1, PDIA6, PDK1, PDPN, PDZD11, PEA15, PEAR1, PECAM1, PELI1, PEX1, PEX11B, PF4, PFKFB3, PGAP2, PGAP3, PGAP4, PGM3, PHACTR1, PHF12, PHF14, PHF19, PHF21A, PHF23, PHLDA3, PHTF1, PIGS, PIGU, PIGV, PIGZ, PIH1D2, PIK3AP1, PIK3C2B, PIK3CB, PIK3R5, PIM2, PIM3, PIP5K1B, PJA1, PKD2, PKMYT1, PLA2G1B, PLA2G2A, PLA2G2D, PLA2G6, PLA2G7, PLAAT5, PLAT, PLAU, PLCH2, PLCXD1, PLEK, PLEKHA7, PLEKHB1, PLEKHG1, PLEKHG3, PLEKHG6, PLEKHM2, PLEKHO2, PLOD1, PLXDC1, PLXNA3, PM20D2, PMAIP1, PNMA1, PNOC, PNPLA2, PNPLA3, POC1A, POGLUT2, POLE, POLR3B, POLR3C, POLR3D, POMT1, POPDC1, POU2F2, PPCS, PPFIBP1, PPFIBP2, PPIG, PPM1E, PPM1H, PPM1L, PPM1M, PPP1R13B, PPP1R13L, PPP1R14D, PPP1R15A, PPP1R16B, PPP1R18, PPP2CB, PPP2R5C, PPP3CC, PPP4R1, PPT1, PRAF2, PRAG1, PRDM1, PRDM4, PREPL, PREX2, PRF1, PRKAR2B, PRKCQ, PRKG1, PRM2, PROCR, PROK2, PROM1, PROM2, PRR14, PRR15, PRR16, PRRG2, PRSS16, PRSS2, PRSS8, PRUNE2, PRY2, PSAP, PSKH1, PSMA4, PSMB4, PSPN, PSRC1, PTAFR, PTCH2, PTER, PTGDR, PTGDS, PTGES, PTGFR, PTGS1, PTPN7, PTPRF, PTPRH, PTPRK, PTTG1IP, PTX3, PURA, PXDN, PXMP2, PYGB, PYHIN1, QRSL1, QSOX2, RAB11B, RAB11FIP1, RAB11FIP5, RAB18, RAB25, RAB33A, RAB3GAP1, RAB5C, RAB6A, RAB8B, RABEP2, RABL6, RAD51C, RAET1E, RAMP1, RAMP3, RAPGEF4, RAPGEFL1, RARRES1, RASEF, RASGRP1, RASGRP2, RASGRP4, RASL12, RASSF5, RASSF6, RASSF9, RB1, RBFOX1, RBL2, RBM17, RBM34, RCAN3, RCCD1, RECK, RECQL, RECQL4, REG1A, REG1B, RELL2, RELT, RENBP, RESF1, RETNLB, RETREG2, RFC4, RFTN1, RGL1, RGP1, RGS16, RGS19, RGS5, RHBDF2, RHBG, RHEBL1, RIC1, RILP, RILPL1, RILPL2, RIMKLA, RIMS4, RIN2, RINT1, RIOX2, RIPOR2, RLIM, RMI1, RNASEH2C, RNF112, RNF113A, RNF114, RNF128, RNF138, RNF139, RNF166, RNF185, RNF212, RNF216, RNF24, RNF5, RNGTT, RNH1, RNPEP, ROBO1, ROBO2, ROGDI, RPGRIP1L, RPL10L, RPL27A, RPL8, RPN1, RPUSD2, RRM2, RSBN1, RTKN, RTP4, RTRAF, RUMY4, RUSC1, RWDD2A, RXFP3, RYBP, S100A4, SACK1G, SACS, SAMHD1, SAMM50, SASH3, SAT1, SAYSD1, SBK1, SCAND3, SCAP, SCGB1C2, SCGB2A1, SCRN1, SDAD1, SDF2, SEL1L, SEL1L3, SELE, SELENBP1, SELENOH, SELENOS, SELENOW, SELL, SELP, SEMA3B, SEMA3G, SERBP1, SERPINA7, SERPINB2, SERPINB3, SERPINB4, SERPINB7, SERPINH1, SF3B2, SGIP1, SGK2, SGMS2, SGO1, SH2B1, SH2B2, SH2B3, SH2D1A, SH2D2A, SH2D4A, SH2D6, SH3BGRL2, SH3BP2, SH3GLB2, SH3KBP1, SHE, SHFL, SHQ1, SIAE, SIGLEC9, SIPA1, SIRPA, SIRPB2, SIRPD, SIRT3, SKAP1, SKP1, SLAMF6, SLAMF7, SLC10A1, SLC13A2, SLC16A14, SLC16A2, SLC22A1, SLC22A8, SLC24A3, SLC25A11, SLC25A23, SLC25A37, SLC25A45, SLC25A52, SLC25A6, SLC26A2, SLC26A3, SLC26A6, SLC29A2, SLC2A13, SLC2A14, SLC35C1, SLC35D1, SLC35E2B, SLC35G2, SLC37A4, SLC38A10, SLC38A11, SLC38A2, SLC38A5, SLC39A13, SLC39A6, SLC41A1, SLC43A1, SLC44A1, SLC44A3, SLC52A2, SLC66A2, SLC66A3, SLC68A1, SLC6A8, SLC7A4, SLC9A2, SLC9D1, SLCO3A1, SLCO4C1, SLFN11, SLURP1, SMAD7, SMARCA1, SMARCA5, SMARCD1, SMARCD3, SMC2, SMCHD1, SMG5, SMIM2, SMIM30, SMO, SMPD3, SNAI1, SNTB1, SNTG2, SNX10, SNX18, SNX33, SOCS1, SOD1, SORT1, SOWAHA, SOX8, SPATA2, SPATA20, SPCS1, SPCS3, SPECC1L, SPHK1, SPI1, SPIB, SPICE1, SPIRE1, SPMIP5, SPMIP6, SPN, SPNS2, SPON1, SPP1, SPPL2A, SPR, SPRED2, SPSB2, SPSB3, SRC, SRD5A3, SRI, SRP54, SRP72, SRPRA, SRSF8, SSB, SSBP3, SSH3, SSR2, SSR3, ST14, ST3GAL1, ST6GALNAC5, ST7, ST8SIA5, STAG1, STAG2, STAP1, STAP2, STARD7, STAT1, STAT4, STAT5A, STAT5B, STC2, STEAP2, STK33, STK39, STK4, STPG2, STPG3, STS, STX11, STX19, STYK1, SUCO, SULF1, SULF2, SULT4A1, SUMF1, SUPT3H, SURF6, SWSAP1, SWT1, SYCP2L, SYK, SYTL1, SYTL3, TAB1, TADA1, TADA2B, TAF4, TAS2R41, TBC1D1, TBC1D10A, TBC1D19, TBC1D22A, TBCEL, TBX15, TBX2, TBXAS1, TCAF2, TCEAL7, TCF7, TCN1, TCTA, TCTN3, TDRD9, TEFM, TEKT2, TENT5B, TEX264, TFEC, TFF1, TFF2, TFPI2, TGFBI, THAP8, THAP9, THEMIS, THSD7A, TIFA, TIGD5, TIGIT, TIMM13, TIMM17A, TIMM21, TIMMDC1, TINAGL1, TINF2, TLCD1, TLCD3B, TLR1, TLR10, TLR5, TLR6, TM4SF18, TM4SF4, TMCC2, TMEM125, TMEM129, TMEM131L, TMEM132A, TMEM154, TMEM156, TMEM158, TMEM160, TMEM163, TMEM164, TMEM176B, TMEM18, TMEM184A, TMEM184C, TMEM185B, TMEM221, TMEM31, TMEM38A, TMEM51, TMEM54, TMEM59L, TMEM63B, TMEM64, TMEM71, TMEM87B, TMEM88, TMEM8B, TMEM98, TMPRSS13, TMPRSS4, TMSB4X, TNFAIP1, TNFAIP6, TNFRSF10B, TNFRSF11B, TNFRSF17, TNFRSF9, TNFSF13B, TNFSF15, TNK1, TOM1L1, TOP2B, TOP6BL, TOX2, TOX3, TPD52L3, TPK1, TRAF3IP3, TRAK2, TRAM2, TRAPPC6A, TRIM17, TRIOBP, TRPA1, TRPC4, TRPM4, TRPM5, TSHR, TSHZ1, TSPAN15, TSPAN2, TSPO, TSPYL6, TST, TTC13, TTC39C, TTC6, TTLL10, TTLL6, TTPA, TUBB, TUBB1, TUBB2B, TUFT1, TUT7, TXNDC11, TXNDC15, TYMP, TYROBP, TYSND1, UBALD1, UBE2J1, UBE2L6, UBE4A, UBLCP1, UBR1, UBTD2, UCK2, UCP2, UIMC1, ULK4, UNC5B, UNC5D, UNG, UPK2, UQCC4, UQCRFS1, UQCRQ, USH1C, USP35, USP38, USP6, USP9X, UTP11, UTP4, VAMP8, VAPA, VAPB, VASN, VAV1, VCAN, VILL, VKORC1, VNN2, VPS11, VPS37B, VPS52, VSTM2L, VWCE, WARS1, WASF1, WBP2NL, WDFY2, WDFY4, WDR11, WDR31, WDR45, WDR72, WFDC3, WNK2, WNT1, WNT11, WNT2, WNT5A, WRAP73, WSB2, WTIP, WWC2, WWC3, XAGE1A, XDH, XIAP, XK, XRN1, XYLB, XYLT1, YBX3, YIPF1, ZBED3, ZBTB21, ZBTB22, ZBTB34, ZCCHC2, ZCCHC24, ZCCHC4, ZDBF2, ZDHHC13, ZFAT, ZFP3, ZFP62, ZG16, ZNF138, ZNF180, ZNF213, ZNF215, ZNF226, ZNF232, ZNF256, ZNF267, ZNF319, ZNF324, ZNF331, ZNF423, ZNF425, ZNF432, ZNF438, ZNF440, ZNF442, ZNF461, ZNF468, ZNF514, ZNF521, ZNF552, ZNF563, ZNF568, ZNF569, ZNF570, ZNF611, ZNF614, ZNF619, ZNF623, ZNF629, ZNF683, ZNF706, ZNF707, ZNF713, ZNF75A, ZNF792, ZNF823, ZNF827, ZNRF1, ZSCAN25, ZSWIM5, ZSWIM6, ZZZ3
Column: 12876_2021_1940_MOESM2_ESM.xlsx-MetaDE-test-sig-ID
Caption: 1A, indicating that the four datasets are evenly distributed. The sum of PC1 and PC**2**  Additional file 2. Screening of 2009 differentially expressed genes with significant consistencywith significant consistency using MetaDE package

Paper: PMC8556884
